Paper: PMC10982346
Source: Rummagene, which extracts columns of genes from supplementary tables. Genes are given as human symbols even where the study used another organism, and not in the table's order.

Column: Table_1.xlsx-Gl-Protein
Genes (281): ABCB1, ABCG2, ABL1, ACE, ACE2, ACHE, ACLY, ADAM17, ADRB2, AGTR1, AGTR2, AKT1, AKT2, ALB, ALK, ANPEP, APP, AR, ARG1, AURKA, AURKB, BACE1, BCL2, BCL2L1, BDKRB1, BDKRB2, BIRC2, BIRC3, BRAF, BRCA1, BRD4, BTK, C5AR1, CASP1, CASP3, CASP8, CASP9, CCL2, CCNA1, CCNA2, CCNB1, CCND1, CCND2, CCNE1, CCR1, CCR2, CCR5, CD274, CD38, CDC25A, CDC25C, CDC42, CDK1, CDK2, CDK4, CDK5, CDK6, CFTR, CHEK1, CHEK2, CHUK, COMT, CREBBP, CSF1R, CSNK2A1, CTNNB1, CTSB, CTSD, CTSS, CXCL8, CXCR2, CXCR3, CXCR4, CYP19A1, CYP1A1, CYP1A2, CYP2C19, CYP2C9, CYP3A4, CYSLTR1, DHFR, DLG4, DNMT1, DNMT3A, DNMT3B, DPP4, DRD1, DRD2, EGFR, EHMT2, ENO1, EP300, EPAS1, EPHA2, ERBB2, ERBB4, ESR1, ESR2, EZH2, F2, F2R, FASN, FEN1, FGF2, FGFR1, FGFR2, FGR, FLT1, FLT3, FN1, FOS, FURIN, FYN, G6PD, GAPDH, GART, GHRL, GLUL, GRB2, GRIA1, GRIA2, GRIN1, GRIN2A, GRIN2B, GRK2, GRK5, GRM1, GRM5, GSK3B, GSR, GSTP1, GZMB, HDAC1, HDAC2, HDAC3, HDAC4, HDAC6, HMGCR, HMOX1, HNF4A, HPRT1, HSP90AA1, HSP90AB1, HSP90B1, HSPA5, HSPA8, HTR1A, HTR2A, HTT, ICAM1, IDH1, IDO1, IGF1R, IKBKB, IKBKG, IL1B, IL2, INSR, ITGA2B, ITGAV, ITGB1, ITGB2, ITGB3, ITPR1, JAK1, JAK2, JUN, KAT2B, KDM1A, KDM6B, KDR, KEAP1, KIT, LCK, LDHA, LGALS3, LYN, MAOA, MAOB, MAP2K1, MAP3K5, MAPK1, MAPK14, MAPK8, MCL1, MDM2, MET, MME, MMP1, MMP14, MMP2, MMP3, MMP7, MMP9, MPO, MTOR, NCOR2, NFE2L2, NFKBIA, NGFR, NOS3, NPPA, NQO1, NR1H4, NR3C1, NTRK1, NTRK2, OPRM1, PARP1, PCNA, PDGFRA, PDGFRB, PDPK1, PGR, PIK3CA, PIK3CB, PIK3CD, PIK3CG, PIK3R1, PLAU, PLCG2, PLG, PLK1, PPARA, PPARD, PPARG, PPP1CA, PRKACA, PRKCA, PRKCB, PRKCD, PRKCG, PRKDC, PRMT1, PRMT5, PSEN1, PTGS1, PTGS2, PTK2, PTK2B, PTPN1, PTPN11, PTPRC, RAC1, RAF1, RELA, REN, ROCK1, RPS6KB1, RRM1, RXRA, SELE, SELL, SELP, SETD2, SHH, SIRT1, SLC6A3, SLC6A4, SRC, STAT3, STAT6, SUV39H1, SYK, TERT, TH, TLR2, TLR4, TLR9, TNF, TOP2A, TRPV1, TYK2, TYMS, UBE2I, VCAM1, VCP, XDH, XIAP, XPO1, ZAP70

Column: Table_1.xlsx-Gs-Protein
Genes (185): ABCB1, ABL1, ACE, ACE2, ACHE, ADAM17, ADRB2, AGTR1, AGTR2, AKT1, AKT2, ALB, ANPEP, APP, AR, AURKA, BACE1, BCL2, BCL2L1, BDKRB2, BIRC2, BIRC3, BRD4, BTK, CASP1, CASP3, CASP8, CASP9, CCNA1, CCNA2, CCNB1, CCNE1, CCR5, CDK1, CDK2, CDK4, CDK5, CFTR, CHEK1, COMT, CRHR1, CSF1R, CTNNB1, CTSB, CTSD, CTSS, CXCR4, CYP19A1, CYP1A2, CYP2C19, CYP2C9, CYP3A4, CYSLTR1, DLG4, DNMT1, DPP4, DRD1, DRD2, EGFR, ENO1, EP300, EPAS1, ERBB2, ESR1, ESR2, EZH2, F2, F2R, FASN, FGFR1, FLT1, FOS, FURIN, FYN, GAPDH, GHRL, GRB2, GRM5, GSK3B, GSR, GZMB, HDAC1, HDAC2, HDAC3, HDAC4, HDAC6, HMGCR, HMOX1, HSP90AA1, HSP90AB1, HTR1A, HTR2A, HTT, ICAM1, IGF1R, IKBKB, IL1B, IL6, ITGA2B, ITGAV, ITGB1, ITGB2, ITGB3, JAK2, JUN, KAT2B, KDM1A, KDM6B, KDR, KIT, LCK, LDHA, MAOA, MAOB, MAP2K1, MAPK1, MAPK14, MAPK3, MAPK8, MAPK9, MAPT, MCL1, MDM2, MET, MME, MMP1, MMP2, MMP3, MMP7, MMP9, MPO, MTOR, NCOR1, NCOR2, NLRP3, NR1H4, NR3C1, NTRK1, OPRM1, PARP1, PGR, PIK3CA, PIK3CG, PLA2G4A, PLAT, PLAU, PLCG1, PLG, PLK1, PPARA, PPARD, PPARG, PRKCA, PRKCB, PRKCD, PRKDC, PSEN1, PTGS1, PTGS2, PTK2, PTPN1, PTPN11, PTPRC, RARA, REN, RPS6KB1, SELE, SELP, SERPINE1, SIRT1, SLC6A3, SLC6A4, SRC, STAT3, SYK, TERT, TLR4, TNF, TOP2A, TRPV1, TYMS, UBE2I, VCAM1, VCP, XIAP

Column: Table_1.xlsx-Gt-Protein
Genes (307): ABCB1, ABCG2, ABL1, ACACA, ACE, ACE2, ACHE, ACLY, ADRB2, AGTR1, AGTR2, AKT1, AKT2, AKT3, ALB, ALK, ANPEP, APP, AR, ARG1, ATM, AURKA, AURKB, BACE1, BCL2, BCL2L1, BIRC2, BIRC3, BRAF, BRD4, BTK, CALM1, CASP1, CASP3, CASP7, CASP8, CASP9, CCL2, CCNA1, CCNA2, CCNB1, CCND1, CCND2, CCNE1, CCNE2, CCR2, CCR5, CD274, CD38, CDC25A, CDC25C, CDK1, CDK2, CDK4, CDK5, CDK6, CFTR, CHEK1, CHEK2, CHUK, COMT, CREBBP, CSF1R, CSNK2A1, CTNNB1, CTSB, CTSD, CTSS, CXCL8, CXCR2, CXCR4, CYP19A1, CYP1A1, CYP1A2, CYP2C19, CYP2C9, CYP3A4, CYSLTR2, DLG4, DNMT1, DNMT3A, DNMT3B, DPP4, DRD1, DRD2, EGFR, EGLN1, EHMT2, EIF4E, ELAVL1, EP300, EPAS1, ERBB2, ESR1, ESR2, EZH2, F2, F2R, FASN, FGF2, FGFR1, FLT3, FOS, FURIN, FYN, G6PD, GAPDH, GART, GCG, GHRL, GLI1, GLI2, GRB2, GRIA1, GRIA2, GRIN1, GRIN2A, GRIN2B, GRK2, GRM1, GRM5, GSK3B, GSR, GSTP1, GZMB, HDAC1, HDAC2, HDAC3, HDAC4, HDAC6, HIF1A, HMGCR, HMOX1, HNF4A, HPRT1, HSP90AA1, HSP90AB1, HSP90B1, HSPA5, HSPA8, HTR1A, HTR2A, HTT, ICAM1, IDH1, IDO1, IGF1R, IKBKB, IL1B, IL2, IL6, INSR, ITGA2B, ITGAV, ITGB1, ITGB2, ITGB3, ITPR1, JAK1, JAK2, JUN, KAT2B, KDM1A, KDM6B, KDR, KEAP1, KIT, LCK, LDHA, LGALS3, LRRK2, LYN, MAOA, MAOB, MAP2K1, MAP3K5, MAPK1, MAPK12, MAPK14, MAPK3, MAPK8, MAPK9, MAPT, MCL1, MDM2, MET, MME, MMP1, MMP2, MMP3, MMP7, MMP9, MPO, MTOR, NCOR1, NCOR2, NFKB1, NGF, NGFR, NOS3, NR1H4, NR3C1, NTRK1, NTRK2, ODC1, OPRM1, PARP1, PCNA, PDGFRA, PDGFRB, PGR, PIK3CA, PIK3CB, PIK3CD, PIK3CG, PIK3R1, PKM, PLAU, PLCG2, PLG, PLK1, PPARA, PPARD, PPARG, PPP1CA, PRKACA, PRKCA, PRKCB, PRKCD, PRKCG, PRKDC, PRMT1, PRMT5, PSEN1, PSMA1, PSMA2, PSMA3, PSMA4, PSMA7, PSMB10, PSMB2, PSMB8, PSMB9, PSMC2, PSMC3, PSMC4, PSMC5, PSMD1, PSMD12, PSMD14, PSMD2, PSMD4, PSMD6, PSMD7, PTGS1, PTGS2, PTK2, PTK2B, PTPN1, PTPN11, PTPRC, RAC1, RAF1, RARA, RELA, REN, RHOA, ROCK1, RPS6KB1, RXRA, SCARB1, SELE, SELL, SELP, SERPINE1, SETD2, SHC1, SHH, SIRT1, SLC2A1, SLC6A3, SLC6A4, SNCA, SRC, STAT3, STAT6, SYK, TERT, TH, TLR4, TLR9, TNF, TNFRSF1A, TOP2A, TP53, TRPV1, TXN, TYK2, TYMS, UBE2I, USP7, VAV1, VCAM1, VCP, XDH, XIAP, ZAP70

Column: Table_1.xlsx-Gz-Protein
Genes (243): ABCB1, ABCG2, ABL1, ACE, ACE2, ACLY, ADRB2, AGTR1, AGTR2, AKT1, AKT2, ANPEP, APP, AR, ARG1, AURKA, AURKB, BACE1, BCL2, BCL2L1, BDKRB1, BDKRB2, BIRC2, BIRC3, BRAF, BRCA1, BRD4, CALM1, CASP1, CASP3, CASP8, CCNA1, CCNA2, CCNB1, CCND1, CCNE1, CCNE2, CCR2, CCR5, CD38, CDC25A, CDC42, CDK1, CDK2, CDK4, CDK5, CDK6, CFTR, CHEK1, CHEK2, CSF1R, CSNK2A1, CTNNB1, CTSB, CTSD, CTSS, CXCL8, CXCR2, CXCR4, CYP19A1, CYP1A2, CYP3A4, DLG4, DNMT1, DPP4, DRD2, EGFR, EGLN1, EP300, EPAS1, ERBB2, ESR1, ESR2, EZH2, F2, F2R, FASN, FGF2, FGFR1, FGFR2, FLT1, FLT3, FN1, FOS, FURIN, FYN, G6PD, GAPDH, GART, GHRL, GLI1, GRB2, GRIN2A, GRIN2B, GRK2, GRM5, GSK3B, GSR, GZMB, HDAC1, HDAC2, HDAC3, HDAC4, HDAC6, HIF1A, HMGCR, HMOX1, HNF4A, HRAS, HSP90AA1, HSP90AB1, HSPA5, HSPA8, ICAM1, IDH1, IGF1R, IKBKB, IL1B, IL2, ITGA2B, ITGAV, ITGB1, ITGB2, ITGB3, JAK1, JAK2, JUN, KAT2B, KDM1A, KDM6B, KDR, KIT, LCK, LDHA, LGALS3, MAOA, MAOB, MAP2K1, MAPK1, MAPK14, MAPK3, MAPK8, MCL1, MDM2, MET, MME, MMP1, MMP2, MMP3, MMP9, MPO, MTOR, NCOR1, NCOR2, NFKBIA, NGFR, NOS3, NR3C1, NTRK1, NTRK2, ODC1, OPRM1, PARP1, PDGFRA, PDGFRB, PGR, PIK3CA, PIK3CB, PIK3CD, PIK3CG, PIK3R1, PLAU, PLG, PLK1, PPARA, PPARD, PPARG, PPP1CA, PPP2CA, PRKACA, PRKCA, PRKCB, PRKCD, PRKDC, PRMT5, PSEN1, PSMA1, PSMA2, PSMA3, PSMA4, PSMA7, PSMB10, PSMB2, PSMB8, PSMB9, PSMC1, PSMC2, PSMC3, PSMC4, PSMC5, PSMD1, PSMD14, PSMD2, PSMD4, PSMD6, PSMD7, PTGS1, PTGS2, PTPN1, PTPN11, PTPRC, RAC1, RAF1, RARA, REN, RPS6KB1, RXRA, SCARB1, SELE, SELL, SELP, SERPINE1, SHH, SIRT1, SLC6A4, SNCA, SRC, STAT3, STAT6, SYK, TERT, TGFBR1, TH, TLR4, TNF, TNFRSF1A, TOP2A, TP53, TYMS, UBE2I, VCAM1, VCP, XIAP
